Source: Rummagene, which extracts columns of genes from supplementary tables. Genes are given as human symbols even where the study used another organism, and not in the table's order.

Genes (13): KDR, FGF21, NPR1, NPR2, HIF1A, NAGS, HGF, SERPINB1, IL6, RPS7, NPPA, CPS1, NPPC
Column: vetsci-11-00100.nxml-Table_1-Gene

Genes (13): NAGS, SERPINB1, FGF21, IL1B, KDR, HIF1A, NPR2, HGF, NPR1, NPPC, NPPA, IL6, CPS1
Column: vetsci-11-00100.nxml-Table_3-Gene

Paper: PMC10974408
